Source: Rummagene, which extracts columns of genes from supplementary tables. Genes are given as human symbols even where the study used another organism, and not in the table's order.

Genes (69): TPCN1, APP, COX7C, MYO15A, CD2AP, MME, ADAM10, PLEKHA1, RHOH, CLU, BIN1, NME8, APOE, SNX1, GRN, ABCA1, UMAD1, CASS4, SPI1, KAT8, PRDM7, TSPAN14, SIGLEC11, SORT1, ECHDC3, HS3ST5, ADAM17, ABI3, APH1B, ANK3, SPPL2A, ADAMTS1, WDR12, INPP5D, KLF16, JAZF1, RBCK1, ACE, TMEM106B, TSPOAP1, DOC2A, SEC61G, FOXF1, SORL1, BLNK, ANKH, PLCG2, MAPT, TNIP1, WDR81, RASGEF1C, SHARPIN, PTK2B, IDUA, NCK2, MAF, CTSB, IL34, EPHA1, ABCA7, CR1, SLC2A4RG, PICALM, LILRB2, FERMT2, ICA1, CTSH, TREM2, PRKD3
Column: 13195_2025_1914_MOESM2_ESM.xlsx-S1-locus_name

Genes (14): KLF16, APOE, KAT8, PRDM7, MME, TMEM106B, PLEKHA1, WDR12, DOC2A, CLNK, SPI1, MAPT, ACE, ABCA1
Column: 13195_2025_1914_MOESM2_ESM.xlsx-S7-Locus_name

Paper: PMC12751976
